Paper: PMC7379848
Source: Rummagene, which extracts columns of genes from supplementary tables. Genes are given as human symbols even where the study used another organism, and not in the table's order.

Column: Data_Sheet_1.xlsx-Table_S3-Table_S3_Differentially_expressed_genes_in_M_hyopneumoniae_infected_lung_tissue_Fold_changes_were_calculated_as_non-infected_compared_to_infected
Caption: content of other Mycoplasma hyopneumoniae strains (232, J, 11, 7448, 7422, 168, and 168L, **Supplementary Table S1**)  Click here for additional data file
Genes (420): ABCA1 ABCA6 ACKR3 ACOD1 ACP5 ACSS3 ACTA2 ACTG2 ACTN2 ADAM28 ADAM8 ADAMTS13 ADAMTS17 ADAMTS19 ADAMTS20 ADAMTS8 ADAMTS9 ADCYAP1R1 ADGRB2 ADGRG2 ADM5 AGXT AHSP AKAP5 ALAS2 ALDH1A1 AMBN AMPD3 ANO4 APOD AQP4 ARG1 ARL4D ARMH4 ARRDC4 ARSI ASPN ATP6V1C2 B3GNT4 BATF BATF3 BCAT1 BCL2L15 BHLHA15 BHLHE40 BLK BLNK BMP6 BOK BPIFB1 C12orf56 C14orf132 C3 C4A CACNA1G CAPS CCDC40 CCL11 CCL19 CCL3L1 CCN1 CCN2 CCN4 CCR1 CCR10 CCR2 CD163 CD19 CD200R1 CD209 CD22 CD248 CD274 CD4 CD48 CD69 CD72 CD79A CD79B CD84 CFAP46 CFAP52 CFAP65 CFAP73 CFAP77 CHI3L1 CHI3L2 CHIA CHST8 CIMAP1B CIMIP1 CITED4 CLCA1 CLDN1 CNN1 CNTN3 COL12A1 COL23A1 COL4A4 COL5A1 COXFA4L3 CP CRABP1 CREB3L3 CRISP3 CRLF1 CRYM CSF3 CSF3R CSPG4 CTSC CTSH CTXN1 CXCL14 CXCL2 CXCL8 CXCR5 CYP1A1 CYP1B1 CYP27B1 DAAM2 DACT3 DAPP1 DBN1 DENND2D DERL3 DGKG DHRS9 DNAH11 DNAI2 DNASE1L3 DOK4 DOK7 DRC7 DUSP4 DUSP5 DUSP8 E2F1 EAF2 EDEM1 EFR3B EGLN3 ELAPOR1 ELAPOR2 ELFN1 ELL2 EMILIN2 ESM1 ETV4 F13A1 FADS1 FADS2 FAM20A FAM222A FAM78B FBN2 FCGBP FCRL3 FCRLA FGF18 FGFR4 FILIP1 FLNC FMO5 FNDC1 FOXF1 FRAS1 FRK FRZB FSTL3 FZD2 GALNT16 GATA5 GCK GCNT1 GDF10 GJA5 GJB7 GLI1 GLIPR1 GPNMB GPR174 GPR183 GPR25 GPR4 GPR84 GRIFIN GZMA HACD4 HBB HBM HEYL HK3 HNMT HPSE HR HRCT1 HS3ST6 HSD11B1 HSD17B2 HSPB7 HTR1D HUNK HYDIN ICOS IFI30 IGFBP3 IKBKE IL18 IL18R1 IL1A IL1R1 IL1R2 IL1RAP IL21R IL2RA IL4I1 IL7R INHA INMT IRF4 ISG20 ITGB7 JAKMIP1 JAML JCHAIN KCNA5 KCNQ4 KLF2 KLF4 KRT80 LAG3 LAMA1 LBP LHX6 LMNA LOXL2 LPAR3 LRG1 LRRC10B LRRC31 LRRC46 LRRC4B LRRC71 LRRN2 LSAMP LSS LTBP2 LY9 MACROH2A2 MAMDC2 MAP1A MAP1B MAP3K8 MAP6D1 MAPK15 MCOLN2 MERTK MMP28 MNDA MPST MREG MS4A1 MS4A7 MSC MXRA7 MYBPC2 MYBPH MYL9 MYOCD MZB1 NABP1 NCAM1 NCS1 NES NFE2L3 NFKBIZ NIPAL4 NKD1 NOD2 NPR3 NPTX1 NR4A1 NRARP NTN4 ODAD1 P2RY10 PAPPA2 PAX5 PCSK5 PDCD1 PDCD1LG2 PDLIM3 PGLYRP1 PIGR PKHD1 PLA2G2D PLA2G3 PLA2G7 PLIN2 PLXNC1 POU2AF1 PPIF PRDM1 PRDX4 PRND PRR15 PRSS35 PTK6 PTPRO QRFPR RALGPS2 RAP1GAP RARRES1 RBP1 RBP4 RFX2 RGS18 RGS4 RHEX RHOH RIMS1 RND1 RNF128 ROBO2 S100A2 SAMHD1 SAMSN1 SBSN SCG5 SCGB3A2 SCN2B SCX SDR16C5 SELL SEMA4A SERPINF2 SERPINH1 SFTPA1 SGPP2 SHH SIGLEC15 SLAMF7 SLAMF8 SLC15A2 SLC16A14 SLC16A3 SLC16A6 SLC2A5 SLC6A17 SLC7A11 SMAD6 SMIM32 SMO SMPDL3A SMPDL3B SOCS3 SOD2 SOSTDC1 SOX17 SPNS2 SPP1 SRGN SSC5D STEAP3 STEAP4 SUSD3 SYNC SYT7 TAGLN TCEA3 TENT5B TENT5C TFRC TGFB1I1 TGM1 TGM3 THBS3 TIGIT TIMP1 TLR1 TLR2 TLR6 TMCC3 TMEFF2 TMEM121 TMEM38A TMEM59L TMPRSS4 TNC TNFAIP6 TNFRSF13B TNFRSF13C TNFRSF17 TNFRSF4 TNFRSF6B TNIP3 TOGARAM2 TPPP TRAF1 TRIL TTLL10 TTLL6 TWIST2 UBXN10 UNC5CL VASH2 VAV1 VCAM1 VMP1 VNN2 WFDC1 WNT11 WNT3A XDH ZBTB46 ZC3H12D ZNF185 ZNF469 ZNF831
